Paper: PMC7136769
Source: Rummagene, which extracts columns of genes from supplementary tables. Genes are given as human symbols even where the study used another organism, and not in the table's order.

Column: BMRI2020-6458060.nxml--Primer
Caption: capacity of siRNA transfection was determined by real-time RT-PCR. The primers were listed in **Table 1**  The primer sequences used for real-time RT-PCRPERKNrf2HO-1GRP78CRTCHOPCaspase-12GAPDH
Genes (5): DDIT3, EIF2AK3, GAPDH, HMOX1, HSPA5
